Paper: PMC8566729 (part 3 of 8)
Gene lists read by software from the paper's tables and supplementary files (Rummagene). Names were converted to human gene symbols, whatever the organism studied; row order is not kept.

Column: Table_8.xlsx-hsa-miR-181b-5p-375_Validated_target_genes_of_hsa-miR-181b-5p_in_miRTarbase
Caption: (Supplementary Materials 7–9), and miR-92a-3p has the most target ASD risk genes (Table 1, **Supplementary Material 8**)  Click here for additional data file
Genes (370): KIF2C, PEBP1, DDX52, ZDHHC15, XRCC6, EED, SLC10A7, BMPR2, ZNF747, PALS1, KDM5A, NFIA, RNF2, FNDC3B, XPNPEP3, GANAB, HEPHL1, PHOX2B, CPEB4, KMT2E, EN2, ADCY9, PHC3, SHOC2, RASSF1, TCL1A, DCAF4, MRPS14, TBC1D13, DRAM1, FAM13A, ASB13, ARRDC3, FBXO11, H4C15, EMSY, LRRC8D, CARM1, RLF, STAG1, IRAK1BP1, ELK4, CCDC88C, MAP3K10, RPS8, AP3M2, ARF6, CENPO, ZNF253, GATA6, RCOR1, CCL22, RTF2, ZNF829, CCNK, TENT4B, DCBLD2, PTPDC1, CDX2, LDLR, MTUS1, TNFRSF11B, KLHL24, DAZAP2, EPS8, THOC3, LMAN1, PTGR3, MTX3, ZNF503, RSF1, NMT2, NDE1, CCNQ, EPS15, TIMP3, ATP2B1, APOL6, TTPAL, DIDO1, ZNF597, CHCHD7, SLC7A1, ZNF121, INO80D, NCOA7, SLC35G3, BAZ2A, ZNF780B, CARD10, HSPA1B, SLC25A25, RGS16, NIN, TMF1, GRIA2, CYLD, NHLRC3, MTOR, UNC5B, SPTLC3, CPOX, HMGA2, TNPO1, CREB1, ZFP69B, HMGB1, C5orf34, PRAMEF26, GOLGA8B, ZNF136, GOLGA1, TNRC6B, LBR, KPNA4, PSME3IP1, MRPS23, RP2, ZNF526, NCAPG, SIX2, GOT1, TUBB2A, ZNF266, TRRAP, TNFSF11, RAN, KIF3B, VSNL1, EIF4E2, ULK1, BRINP2, PRRC2C, MAP3K3, GNS, ACYP1, RNF187, PMAIP1, C2orf69, SRGN, SUV39H2, CAPRIN2, TMEM94, MT-ATP6, RLIM, PDIA6, H3C4, ZFP36L1, RBMX, ZXDC, OSBPL3, VCAM1, EIF3C, PER2, ZNF449, E2F1, ATG2B, GRK2, RNF6, SPP1, IGF1R, NRDC, LMCD1, CBX4, ATXN7, HNRNPH1, SCAP, RPS7, LAPTM4B, SEC24C, PBRM1, HUWE1, PRAMEF4, SPIRE1, PRAMEF15, TEF, PNKD, LATS2, G3BP2, ZFHX3, GIGYF1, ZNF699, CCNG1, SLC25A37, RSBN1L, TOPBP1, GTPBP3, FKBP1A, MAP2K1, ZNF439, ATM, RPS12, ZNF440, NRBP1, USP10, ATP8B1, KAT2B, ZNF664, PBX3, FUS, FHIP1B, PRKCD, OSBPL8, EFCAB14, PURB, ZNF669, AFF4, SMCR8, CSNK1A1, TBL1XR1, ILF2, FOS, BCL2, NAA50, GJB7, DNAJB11, CBX7, INO80B, XPO6, CADPS2, SRRM2, LCLAT1, FKBP1C, PLPP3, HK2, KLHL15, ZNF556, CNOT9, NSD2, OTUD1, SLC35G2, DRC9, PDHX, BCL2L11, CLCC1, NDC1, CDC50A, KPNB1, PDCD10, TBC1D7, KRI1, ZBTB20, SIRT1, MIGA2, MIDEAS, PGAP1, ZNF487, DUSP5, ASB1, RESF1, C20orf173, FKBP14, GSKIP, HIGD2A, MRPL34, ZBTB4, TSG101, NR6A1, EP300, WDFY3, CAT, C17orf100, KPNA1, MED14, PLAG1, AP5M1, SORT1, SCD, PRAMEF9, BPTF, RPRD1A, SCN8A, RPL13A, PEDS1, MCL1, PPP2R5E, H1-4, LONRF1, HSP90B1, SLC19A2, NPM3, ZNF844, DDIT4, NCOA3, NLK, WASHC5, ZC3HAV1L, SIPA1L1, CHMP2B, TMCC1, PDK3, MEAK7, ADAM17, ZNF23, FAM3C, CHD9, IFNGR1, ZNF83, BLOC1S2, MYO1C, FSD1L, RAP1B, IL1A, ELN, XIAP, UBB, ZNF268, SCAMP2, CUL5, EIF5A, FGFR1, ID4, ZNF415, FOXL1, RAB2B, KRABD4, ZFAND6, TAF5L, RPL18A, ARSJ, WDR72, PDCD4, STX2, PTBP3, ZNF667, PNRC2, PRAMEF11, GK5, SLC38A2, HECW2, NEK3, HFM1, ALDH9A1, PWP2, INCENP, USP24, IPO5, DDHD1, CIAO2A, TUBB, ZNF107, NR2F1, ZNF791, DTD2, RPS6KA3, H1-0, KLHL7, ARHGAP35, FBL, SSX2IP, ZNF846, PTEN, RNMT, TMED7, ARRB2, RHOG, MAN1A2, CIP2A, DYNC1LI2, ZBTB33, KPNA2, ZFP36L2, DDX3X, LPCAT1, TFRC, ZNF616, RBM25, ETS1, MEPCE, RAP1GAP2

Column: Table_8.xlsx-hsa-miR-181b-5p-41_Autism_risk_genes
Caption: (Supplementary Materials 7–9), and miR-92a-3p has the most target ASD risk genes (Table 1, **Supplementary Material 8**)  Click here for additional data file
Genes (41): ATXN7, BCL2, KMT2E, GRIA2, TBL1XR1, KDM5A, EMSY, CADPS2, NR2F1, IFNGR1, WDFY3, XRCC6, PER2, RLIM, ZBTB20, NFIA, FBXO11, CCNG1, GIGYF1, MTOR, NSD2, CPEB4, HUWE1, ILF2, KAT2B, EPS8, STAG1, PTEN, FGFR1, AFF4, CCNK, RPS6KA3, TNRC6B, SCN8A, TBC1D7, DDX3X, CCDC88C, EP300, HECW2, LDLR, TRRAP

Column: Table_8.xlsx-hsa-miR-145-5p-238_Validated_target_genes_of_hsa-miR-181b-5p_in_miRTarbase
Caption: (Supplementary Materials 7–9), and miR-92a-3p has the most target ASD risk genes (Table 1, **Supplementary Material 8**)  Click here for additional data file
Genes (236): LMNB2, SNX24, C11orf65, WSB1, ZNF100, DENND10, HOXA9, FSCN1, ALG9, CD44, NDRG2, PXN, EPAS1, ARF6, CRYBG1, CEP19, CD40, ACTB, GMFB, MYRF, PIGF, LYPLA2, NANOG, NUDT1, CD28, FZD7, MAP3K11, NR1D2, MAP2K6, MUC19, ORC4, COXFA4, DUSP6, NIPSNAP1, IRS2, SMAD3, DMXL1, CLINT1, NFATC1, UBXN2A, CRAMP1, DDX17, BRAF, CYP2C19, AGPS, RRAGC, NUP43, ABCC1, PAK4, TIRAP, CTNNBIP1, PPM1D, ADAM17, AKR1B10, ROCK1, UBR7, MUC4, APH1A, PPP3CA, TGFBI, ABHD17C, ZNF445, CDH2, TUG1, HBEGF, CDKN1A, E2F3, TPRG1, HDAC2, DEK, TMOD3, ERG, ALPG, TNFSF13, CAMK1D, FLI1, SLC16A5, MMP14, ZNF660, TGFB2, PODXL, ANGPT2, HMGA2, KRT7, IVNS1ABP, KREMEN1, MYC, REL, MAP4K2, SMAD2, EID2B, MYOCD, SERINC5, MYO5A, MCM2, PARP8, TMEM9B, EGFR, WASHC2C, ALDH3A1, ZNF772, VGLL4, SLC16A10, IGF1R, GOLM1, NDUFS2, CDK4, SP1, PTP4A2, CSRNP3, IGFBP5, DNAJC28, SRGAP1, PHACTR2, IFNB1, FZD6, TNR, CBFB, RREB1, SMIM17, SP7, PDGFD, MYO6, HDAC11, ZNF678, SPTLC1, H2AC12, JAG1, SOX9, SET, ESR1, CDK6, ZFYVE9, SOX2, AP1G1, ITGB8, COL5A1, DDX6, KLF5, MTDH, ZFAND3, NUFIP2, CLSTN2, SESN2, MTMR14, CCDC43, SAMD5, ETS1, SOCS7, PNMA3, CCN2, SNTB1, RTKN, SRPX2, SPTBN1, JADE1, CTNND1, RPS6KB1, MIXL1, DDC, DTD1, MAP1LC3B, PANK1, FAM3C, AGTRAP, ROBO2, F11R, CCDC85C, IRS1, VPS51, CFTR, ERBB4, TPM3, ANKRD28, ZBTB25, MSH3, PRDM2, NEDD9, SENP1, EIF4E, PLEKHM1, PSAT1, MUC1, PRXL2C, ADD3, MAP2K4, ZNF426, HIF1A, DFFA, MAP3K3, UTP15, RPS6KA3, PLAGL2, TSPAN6, MMP1, ABRACL, RBM18, BNIP3, POU5F1, NRAS, SERPINE1, TGFBR2, SMAD5, HLTF, SLC22A9, YES1, VEGFA, BCLAF3, KLF4, FXN, KIF21A, RAB3IP, ZNF451, THSD7A, P4HA1, NAIP, SWAP70, MMP12, RPA1, SOX11, ARL6IP5, SLC26A2, SMAD4, AQR, STAT1, ILK, BTG1, MDM2, MEST, IMMP2L, UNC5D, CPEB4, DDI2, PADI1, CCDC80, ODR4

Column: Table_8.xlsx-hsa-miR-145-5p-24_Autism_risk_genes
Caption: (Supplementary Materials 7–9), and miR-92a-3p has the most target ASD risk genes (Table 1, **Supplementary Material 8**)  Click here for additional data file
Genes (24): CD44, APH1A, ESR1, PPM1D, EIF4E, ERBB4, SERPINE1, SPTBN1, ACTB, UBR7, SET, BRAF, CLSTN2, CPEB4, PPP3CA, MUC4, MYO5A, IMMP2L, FXN, ROBO2, STAT1, SMAD4, ERG, RPS6KA3

Column: Table_8.xlsx-hsa-miR-186-5p-753_Validated_target_genes_of_hsa-miR-186-5p_in_miRTarbase
Caption: (Supplementary Materials 7–9), and miR-92a-3p has the most target ASD risk genes (Table 1, **Supplementary Material 8**)  Click here for additional data file
Genes (747): RNF113A, EIF3G, ZIC5, TTI2, AIMP1, ZNF516, EIF5, ZBTB34, SMAD1, JOSD1, STK35, KATNAL1, MED15, PHC3, ULK1, RPS26, PTP4A1, FOXO1, PSMD4, RIMS4, FOXN2, DAGLB, MT-CO1, FGFR2, FAHD2A, KMT2C, CSNK1A1, PPARGC1B, CEBPG, FIBP, PDCD10, BTG2, JCAD, CLEC12B, ZFP91, MRPL45, WNT5A, PTPN13, MYORG, TEX35, SFT2D2, ACER3, TADA3, TUBB2B, TARS3, JUND, PHIP, HMOX2, ZNF324, MLF2, KIF11, IGF2BP3, C1orf21, BLMH, ZWINT, POFUT4, P2RX7, ANKZF1, ZNF80, B2M, ACAA2, ERI1, LBP, SP1, LRRC41, PAFAH1B2, DPYSL5, AGPAT5, NGLY1, RIF1, ATP1B3, TXNRD1, H2BC12, THOC1, ALG10B, VKORC1L1, KMT2D, SCFD1, RSRC2, CNOT6L, C11orf24, BHLHE41, NHSL3, MZT2B, PEG10, ANKRD26, VEGFA, CDT1, UTP25, ILF3, ARL6IP4, PSMD3, SMAD4, CAD, TRAP1, GNAI1, AZIN1, TCP1, RPL36, ERN1, PCDH10, FIZ1, INTU, KRTAP5-6, NUFIP2, FOXP4, COXFA4, MT-ATP6, KIT, C2CD5, TLCD3A, BDP1, ZNF700, NAA10, NEK2, TSC22D2, PPM1F, H1-2, RANBP10, PPIG, ABRAXAS2, GJA1, HNRNPL, HPSE, TENT4B, NSRP1, MOB1A, PLS3, RAB6A, SPECC1, GLUL, TSR1, USP19, RAB12, LUZP1, CHST11, H1-4, SPTY2D1, ANKRD17, TXN2, NENF, ZNF333, TBC1D19, ERCC8, TARDBP, PNP, RPS21, UBL3, COX17, SNRNP40, DHPS, XPO7, TGFBR3, CHERP, TNFRSF10A, FPGT, ZNF770, PRKAB2, FOCAD, PTTG1, PSME1, FEM1B, MRPS16, RPL9, AASDHPPT, EMC2, RGR, RACK1, H1-0, TOP2A, COG8, SEPTIN8, MESD, MTHFD2, NVL, MDN1, CBX2, BEND5, POLR1B, CDK5R1, PCGF1, RNF2, RELA, TEF, ZNF793, ZC3H15, PMAIP1, RPL7L1, ERCC3, TLE4, TMED2, POLR1G, YRDC, CKAP5, PCNP, RETREG2, MIER3, SLC30A4, TSPYL4, STK25, TEX261, ZFP36L2, SRSF11, MTSS2, BBS10, ITM2B, KRT3, CRNKL1, GGPS1, CC2D2A, ACVR1, POTED, EEF1D, ACTL8, NRP1, RBM27, HSP90AB1, DOCK3, SLC29A1, ZNF512B, CRAMP1, UPF1, TNPO2, SREK1IP1, KIF6, MOB3A, YWHAE, ARRB1, GAREM1, RANBP2, PLEKHM3, ADIPOR2, RNF6, CRK, EIF3C, SERPINA12, FUNDC2, H2BC11, FAM217B, RPS2, MATCAP2, DLG3, TLN1, SMARCC2, SPEN, TMEM245, SRSF3, VCAM1, TGOLN2, RANBP1, LRRFIP1, TUFM, RALGDS, SAT2, CGGBP1, SLC30A1, ATL3, ANKRD42, KNSTRN, ALDH1B1, GNG12, AHCTF1, TMEM11, BCL11B, SAT1, RBM28, TOP1, CCT4, HHIP, PANK3, RNF146, IRF2BP2, MYC, THOC5, NDUFA7, KDM6B, ID4, CEPT1, UBE2E3, GOLGA7, IFTAP, SLC4A1AP, FOXK1, MAT2A, PPL, MTA2, AVL9, SIN3B, RBM5, TRIM2, AEN, MYLIP, FASN, UBE2E2, RPS7, WDR11, RAPH1, ZNF256, APC, MYSM1, SRP19, DSP, GINS1, SCRIB, RIMS3, HAT1, SLC7A5, CBX1, STOX2, RAB11A, PSME3IP1, CMTM4, NDUFB6, G3BP1, USP9X, IFT70A, ZMAT2, KDM3B, RBPJ, UHMK1, LLGL1, SHC2, SRPK1, PUM3, RALA, GAB2, RBM10, STAG2, POLR2D, ZDHHC6, ABCF2, VPS13C, ST3GAL5, AGBL3, RCC1L, RLIM, SLC44A1, TLX3, MSANTD4, FBXO47, PLS1, ANO3, SEPTIN11, CAMSAP3, SYNJ2BP, ECH1, PON2, FAAP100, BEND3, RPL5, ZC3H8, EIF4G2, CTPS1, C18orf32, AFG2A, MYO19, VPS36, ZSCAN16, UBE2Q1, G2E3, NCSTN, ZNF699, ACSL4, RHOB, FNIP1, BUB1, DEPDC1, RNASEH1, TES, SRSF2, SLC30A7, XIAP, HAUS6, SMARCA5, CREBL2, CGN, SPECC1L, STK24, FBXL3, AMZ1, AGO2, KHSRP, PLXNA1, DUSP8, ITGB1, SETD7, SUGT1, TUBB4B, FIGN, ZFHX3, TM9SF3, AP1G1, NASP, ATP6V1B2, SERP1, DNAJB9, SIGLEC14, ARHGAP39, LRRC3C, INPP5F, RBM8A, MINK1, SNRNP27, NAA15, EIF1, FBXL5, SMARCA2, DDX21, CNOT6, CUEDC2, GATAD2B, SETD6, CSDE1, XRCC1, EXT1, EEF1A1, CCSAP, ABCB1, DNASE2, SOAT1, PRR3, SNRNP35, MRPL42, PDCD5, RAB2A, BLOC1S6, NID1, PGAM1, WNK1, LCLAT1, ZNF654, NKAP, ECHS1, SNX6, MED4, METTL21A, BRD1, MRFAP1, BAAT, SLC28A1, MT-CO3, FOXM1, PTPN6, TMEM64, GNL3L, TEX15, MFF, DBN1, SDE2, RCAN3, KPNA1, CNBP, MSL3, EPHA2, NUP62, MTX3, MAP3K2, CLK1, YES1, CLDN23, RAF1, RRM2, HUWE1, ARL14, RNF40, COX6A1, CCT6A, SLC25A13, NCAPD2, ZNF385A, SRRM2, LIMA1, KIF21A, TBCA, CBR1, SEC24A, BICD1, MT-ND5, PIP4K2B, DYRK3, DDB1, SEPTIN9, MDH1, NUDT13, ACOT12, DDX42, ZNF214, COG2, CHMP2A, HNRNPC, ITPKB, WLS, ITSN2, LAPTM4A, SLTM, PSAT1, PRPF8, TWIST1, PLXNB2, GCC2, TULP4, PSMD13, SPTLC1, QRICH1, CNOT4, KLRD1, KCTD15, LBR, SCGB2A2, TSEN15, YWHAH, TRMT9B, VPS13B, SMAD5, SLC15A4, GOLIM4, AKAP11, PROCA1, PGK1, DUS3L, BTLA, HMGXB4, ACVR2A, NXN, PABPC4, HMGCS1, SPIRE1, STARD8, PODXL, MED8, CDC73, DNAJC21, AKAP12, EIF2A, CEP192, CREBRF, ZNF652, ATL2, ZNF426, AMBRA1, PTPN9, PPM1B, CD46, KIF5B, RPS4X, RPLP1, DCAF16, RPL32, PLEKHH2, FRY, ANKRD11, SLC39A10, LPCAT1, RPL18A, RNPEP, VPS45, ATXN1, NUAK1, PER2, SASH1, CLPTM1, PTGES3, ZBTB4, MAP7D1, AGO1, LDHD, DCAF12, CSNK2A1, KMT5A, PHEX, SRSF6, ALDH16A1, FBXO42, TERF2IP, RNF167, DARS2, NOL8, VAV3, DCBLD2, PURG, XRCC2, RORA, WEE1, PPCS, IGFBP5, DEK, ABT1, XRN2, PHTF2, EXOC5, WDR33, H2BC17, SIGLEC9, MT-CYB, GCSAML, JPT2, PSMD9, PIGG, GOLGA4, SSR2, GUCY1B1, CBX3, PKP2, BRCA1, AKR1A1, TMEM183A, NSD1, PPP1R15B, PPP4R2, GRIK5, ZNF148, CAND1, CEMIP2, SLC6A6, THAP2, HNRNPA0, SUPT16H, POLD3, PDAP1, CCAR1, SEC24B, HSP90AA1, SRGAP2, GMFB, PSMA2, STMP1, NUP50, HELZ, FOXRED2, PAK5, ZBTB21, KIF14, UBXN6, TBK1, RFK, IKBIP, ANTXR2, LDHA, ARL5B, FRK, PTPMT1, DLC1, RAG1, SETD2, SON, YY1, KDELR1, PLA2G4D, RBFOX2, PSMD8, LZIC, CLDN9, PUM1, UBE2K, YARS1, UNK, WDR62, MRPS15, ERI2, ZNF583, TGIF1, EZR, ORC5, BTF3, CD164, NUP42, RBM12B, RASSF1, TUBB, RPL29, RAB3GAP1, ZNF324B, ZNF805, YTHDF1, GPC5, ZFP90, DLGAP5, AMD1, KCTD12, CCDC80, HDGF, PSMD2, PPRC1, ITGB8, RPL14, NMT1, PLPP4, TRIP10, MCL1, RPL27, MAVS, FNIP2, PRPSAP1, RPL4, NDUFA2, ORAI1, RRP1B, HNRNPU, CXCL5, CACNB1, TMEM135, TRAPPC10, ABHD2, FRS2, ST13, SAMTOR, CAMK2B, PLIN3, FAM177A1, SPRTN, SUMO2, CHTOP, FAM117B, BTN3A3, EEF2, SMN2, DSEL, APEH, CD2AP, TRIM59, ZNF629, SAMD15, MATR3, SF1, DNAJC27, NCAPD3, ATP2A2, RNF149, HEMK1, MAP3K21, FGF2, H3C15, HNRNPA1, SHMT2, BTF3L4, TMBIM6, RAN, DNAJC8, TTYH1, RNF111, UTP11, ELK1, HIF1A, SLC1A1, ZBTB33, SPRED2, GBP2

Column: Table_8.xlsx-hsa-miR-186-5p-58_Autism_risk_genes
Caption: (Supplementary Materials 7–9), and miR-92a-3p has the most target ASD risk genes (Table 1, **Supplementary Material 8**)  Click here for additional data file
Genes (58): SIN3B, CSNK2A1, TTI2, GNAI1, AGO2, RORA, RALA, SPEN, SMAD4, ANKRD17, HNRNPU, KMT2C, NAA15, PER2, TOP1, KATNAL1, RLIM, EXOC5, ANKRD11, CACNB1, SLC7A5, YWHAE, EXT1, YY1, KDM6B, USP9X, PAFAH1B2, SMARCC2, VPS13B, SUPT16H, KIT, EIF3G, FRK, APC, SETD2, RIMS3, SON, SLC1A1, CCT4, KDM3B, SMARCA2, AGO1, RBM27, RBM8A, FGFR2, MSL3, PHIP, SRSF11, NSD1, AMBRA1, NUAK1, HUWE1, RAB2A, QRICH1, CAMK2B, PCDH10, CSDE1, SASH1

Column: Table_8.xlsx-hsa-miR-132-3p-255_Validated_target_genes_of_hsa-miR-132-3p_in_miRTarbase
Caption: (Supplementary Materials 7–9), and miR-92a-3p has the most target ASD risk genes (Table 1, **Supplementary Material 8**)  Click here for additional data file
Genes (254): OLFML2A, CALN1, EMILIN3, MAP1B, ALK, RAB18, EXOC5, FGF2, BNIP2, SSR3, TSPAN6, RPL7, IRAK1, CALU, FOXO1, CHL1, SOX5, PLSCR1, PRAMEF1, PRDM15, APBA1, GDF5, RNF128, TRUB1, ANXA2, C8orf33, COX8C, RAB5B, S100A1, CSTF2T, CD226, TRIM36, TFPI, ECT2, SLC25A32, CRK, IER3IP1, PARP10, MAP3K3, GSTCD, CYP2E1, CASP7, CCNB1, CC2D1B, DCAF17, FAM221B, SH3TC2, HACD3, ZNF280B, IMPA1, GID4, LIFR, ALKBH4, LDLR, OSBPL8, TRIM23, MUC13, OAS2, TJAP1, MMP9, MTO1, MMP13, ARID2, HOOK3, ZNF724, NAP1L1, SOX4, CRTC1, MTMR10, KDM5C, HOXC4, CYP26A1, PRX, SYT14, KCTD4, SEC61A1, ARL14EP, PFAS, YKT6, CD164, ART4, SYNE3, GTF2H1, STAG1, CD55, EBPL, ACSL4, DMGDH, CNTNAP1, BMPER, PLAGL2, STMN1, LIG4, EIF2S3, SYNDIG1L, ARL6IP6, ETNK2, MUC17, ELOC, TAF15, SNX7, DEPDC7, CFTR, OCLN, VPS13D, FUT1, CCDC169, ILRUN, CMTM3, FRY, VDAC2, KRT6C, FAT3, PARP11, IRAK4, RTN4, STAU1, CR2, VMP1, RASA1, SPRED1, CCNA2, RRS1, ANKRD28, NBN, WNT3A, CAMSAP2, NCKAP1, CDH3, USP8, BDNF, TUSC2, ACTR2, SLC2A1, LGR4, PIP5K1A, CA1, FKBP10, TNRC6C, BRWD1, ADAMTSL1, LFNG, FAT4, GATA3, RAF1, TLN2, SLC38A2, CSTF3, EOGT, AMD1, SAMSN1, PDLIM7, KLHL11, GCNT1, FGF22, SIRT1, ARR3, POLR1F, SPAST, GNB1, PRSS22, PHF20L1, RACK1, LCA5, ARL13B, KPNA1, UBXN2A, FZD6, EPHA4, KCNJ9, FBN3, CYP20A1, CTDSPL2, HSPA1B, ADH1A, FABP7, SMAD2, RB1, SPRY1, NR1D2, CDKN1A, CHRNA5, EGFR, HBEGF, B3GAT1, GJE1, TMEM47, CHAC1, MDFIC, SFXN2, PIK3R3, MEF2A, OTUD3, INTS8, FAM81A, PSMD12, SMCHD1, TNFRSF17, RPS5, ATP6V0E1, CST9L, FAM199X, CCSER2, ANKRD29, NUP50, ASF1A, POLK, ZNF652, EML4, DOCK10, MAPK1, EYA4, PLPBP, GNL3L, NIPSNAP2, KIR3DL2, JPT1, PSMA2, KRTAP4-11, NCS1, FBXO28, DAZAP2, SOX6, HS3ST3B1, SH3BGRL, ZNF711, AGO2, MLLT10, KBTBD3, RPSA, GK, FXR1, UBE2W, KIR3DL1, ARHGAP32, YY1AP1, PLA2G4C, GMNN, ZDHHC2, LOXL1, ZNF148, ADGRF4, TSPAN12, ARF6, ZNF236, NDUFB10, SETD5, PTGS2, TBC1D9, SLC10A7, SMN1, AASDHPPT, SDF2, THBS1

Column: Table_8.xlsx-hsa-miR-132-3p-18_Autism_risk_genes
Caption: (Supplementary Materials 7–9), and miR-92a-3p has the most target ASD risk genes (Table 1, **Supplementary Material 8**)  Click here for additional data file
Genes (18): PSMD12, THBS1, NCKAP1, AGO2, STAG1, SOX5, ARHGAP32, EXOC5, FABP7, LDLR, MAPK1, CAMSAP2, DOCK10, SPAST, TRIM23, ARID2, KDM5C, SETD5

Column: Table_8.xlsx-hsa-miR-193b-3p-853_Validated_target_genes_of_hsa-miR-193b-3p_in_miRTarbase
Caption: (Supplementary Materials 7–9), and miR-92a-3p has the most target ASD risk genes (Table 1, **Supplementary Material 8**)  Click here for additional data file
Genes (847): RPL26, SEC31A, MYO18A, POLE, STARD7, SPEN, H3C10, EIF3I, INSIG1, SPAG9, CCT4, NUCB1, COX7C, TMEM33, MYH9, TNFRSF1B, EPOP, MEPCE, EFTUD2, FANCG, DDB1, PSMA7, ASB3, CMTR1, ISOC2, SIX1, CYTH1, EIF3M, MPST, PCLAF, RSF1, RNF115, MSH6, TAOK3, SPC25, AUNIP, PCYOX1L, RPS21, SNRPD3, H1-4, KRAS, NSF, NLRP3, HSPA1B, TMEM97, EEF2, PRRC2B, TNFRSF21, FANCI, ARHGAP11A, FBXO5, TM9SF3, TLN1, RUVBL1, DSN1, LMNB1, EPHX1, TMEM164, NF1, NCAPG, MYB, IL17RD, LRR1, TTLL12, DHFR, CHTOP, KYAT1, SMG5, HACL2, DBNL, CEP128, RAC2, MAPK1IP1L, ACTR1A, LEF1, HERC2, REPS1, AMACR, DLX1, SOAT1, TSC1, RBL1, RPL8, GIMAP2, RAB32, ESYT1, ABT1, THAP7, SF3A1, NDC80, ESPL1, METTL16, YIPF3, ELP3, RASSF3, PPARGC1B, MFN2, TRRAP, HHLA1, MCM5, ALKBH5, CENPQ, PRPF19, TICAM1, RAB35, SANBR, FGF11, ZNF71, DHX30, RPS10, AGPAT1, ERFE, DPH1, TBC1D9B, S100A14, TJP2, MRPS9, TUBB, XRCC6, HMGCR, IRF2BPL, VAMP8, USP24, POLQ, NOSIP, H2AC14, EFHD1, PHF19, GBF1, NOL6, C1QBP, IRS4, BICD2, PEG10, HACD3, TERT, MTMR4, TLE4, GCC2, CDCA2, SCRIB, UGP2, ZNF395, YWHAQ, ASPNAT, YDJC, WDR12, MSANTD2, FARSB, HUWE1, KAT6A, MBTPS1, SHISA9, RGMA, APOBEC3B, HCFC1, BTRC, MAPK8, IRAK1, ENOX2, CIAO1, RSL1D1, TOP2A, TRAK2, BUB1, TMPPE, CDCA5, ACBD6, ALDH1A2, HAUS8, CNOT1, PEF1, PM20D2, EIF4B, RRM2, JPT2, OIP5, E2F1, SPTBN1, ABCF2, CDC20, SUN1, MTR, ODC1, ATP13A2, TXNL4A, AREL1, ARCN1, SNX18, UTP18, AAMP, NMT1, MXRA7, STRADB, NCAPD2, PARP16, TGFBR3, SPRTN, EXOSC10, SCAMP4, RAD51, HNRNPM, GLO1, TYW3, ASXL1, NDST1, MAP7D3, HSPH1, ASF1B, DCAF7, H1-5, TXLNA, YIPF5, NFIA, EPPK1, SHMT2, CDT1, TMEM204, CDCA4, TBC1D1, MCM8, TRAP1, PLXNC1, RAB5C, SMIM14, SKA1, NFKB2, CTDSP2, NUFIP2, NAGA, SPTBN2, TIGAR, ENKD1, BASP1, SENP5, BORA, TOLLIP, GAREM2, HNRNPAB, STX16, SKA3, ACTN4, NRARP, ZNF317, DDX21, CDK4, CENPU, MND1, PACSIN2, MAGEB2, ARID1A, SYNRG, DRG2, H2AC18, HERC1, MAZ, MYLK, UBE2Z, RFLNB, DSCC1, PSMC5, YBX3, HASPIN, RFC5, LIN37, ACACA, HSPA1L, HADHB, ZNF365, TUT1, PITPNB, PLEK2, ESYT2, H3C15, AARS1, ESD, IDI1, TACC1, KIF22, KCTD10, SINHCAF, STAG2, EPRS1, CDK8, MAPKAPK2, PGAM1, ERRFI1, LMNB2, GMPPB, UCHL1, CASC3, GSS, SOWAHC, ZNF384, ATXN7L3, JADE3, LOXL1, KDSR, SNRK, MCM4, PLS3, METTL13, ASPM, CHTF18, PHRF1, NFKBIZ, ELMO2, SEPHS2, SH3GL1, RPS18, SF3B3, HNRNPH1, NCAPH, H1-3, NPM1, STRIP1, CBX1, FANCD2, HELLS, RUSF1, NUP58, SHMT1, COL4A1, SEC23A, IRF1, ATAD3C, BCKDHA, TK1, E2F6, HDGF, MCCC2, FEN1, PTPN11, FANCA, RECQL4, RTKN, LONP2, PSMC3IP, HMGB1, PTEN, TIMM50, MYL12B, PRICKLE4, PPA2, KIF11, XPO1, SLC30A7, DENND4B, PIP4K2C, RFC4, SYMPK, CHAF1B, CUL4A, PRNP, HPRT1, ZYX, CDC42EP4, RPL9, RTKN2, CDK17, IPO8, G3BP1, MRPL32, CEP44, ZBTB43, SSNA1, ARMC7, USP39, SEC61A1, MAX, TUBGCP6, ENDOD1, SNRPB, CHEK1, SEPHS1, STMN1, CDC50A, TDP1, SSRP1, WDR62, PLEKHA2, MAT2A, GIGYF1, PIP5K1C, KIT, CCDC28A, RCC1, NTAQ1, ZC3H7B, SURF4, CCNY, DCTN5, CS, SMAD3, ZNF512B, TET3, EFS, SCO1, PCNT, SENP1, C5, E2F2, CCDC32, NUCLEOLIN, RAVER1, EEFSEC, KXD1, C9orf40, RBBP5, ZNF823, EPHA2, CCT2, UBR7, NONO, H3C4, HNRNPUL1, AKAP13, UBQLN2, RHOV, BUB1B, CBS, KNTC1, TICRR, FAM50A, RPS6KA1, ZWINT, MELK, BCL9L, NUCB2, PRIM1, TRAFD1, H3C2, TUBA1B, AP5M1, AKR1C2, PTDSS2, ZNF3, EIF1, PRDX3, CHCHD10, NT5DC3, MCM10, PITRM1, PMAIP1, HDHD5, PUS1, FLNA, SLC25A10, REEP4, DRC11, DAGLB, COPRS, INO80D, ARHGAP19, MIB1, RNF146, AP3M2, ADI1, APCDD1, POLA1, CCDC77, HACD2, RASSF5, FAM20B, GATAD2B, BRCA1, MED21, NSG1, SLC18B1, HEATR3, DDAH1, RPS3, TFG, RBM8A, PTGES2, LRRC8A, TMED2, GCA, CHDH, SLC10A6, PRPF40B, MRPL4, FAM111A, SLC3A2, TCFL5, ECT2, HP1BP3, CFL1, KREMEN1, SRSF1, ORC6, CDK6, GINS3, MDH2, CCP110, PRPF8, AKT1, FAF2, VASP, ILRUN, MT-CO1, ATAD2, TANGO6, MRRF, PTMS, SNRNP70, CTC1, MEX3D, DNAJB9, PEX11B, GINS2, GPI, SLC1A5, CCNA2, AGO1, NSDHL, PCNA, BAZ1B, ATP1A1, CIC, NDUFS6, KANK2, RPL12, S100A16, EMC6, SARS2, EBNA1BP2, ZFYVE27, TUBB3, RABGGTB, LYPLA1, SGO1, ATOH8, XRCC1, EP300, TRAPPC10, DAZAP2, NHLRC2, DNAJC11, ADCY9, GEMIN4, CASP9, FIRRM, ATP5F1B, ASH1L, C5orf22, MYO5A, WNK1, EPDR1, BRCC3, EBAG9, TM7SF2, NAPEPLD, PTK7, LYRM2, EXO1, PDXDC1, UNC5B, KPNA2, VAV3, BARD1, BICRA, TMEM94, C11orf24, VAV2, LPCAT1, DNMT3A, GMPR2, WAPL, CPAP, HHAT, PRRC2A, IWS1, APEH, IGFBP5, TSKU, APOLD1, PDXK, PKN3, CAPNS1, LASP1, SMC3, UBE2C, CEP41, NFATC2IP, PPIF, CCND1, ELK3, PHLDA2, ITPKA, PRRC1, CHPF2, MTFR2, RMDN3, TOMM5, PARP15, PRKCA, GLUD1, CDC25A, KLHL22, SESN2, ZBTB5, NUTF2, RTL10, WWTR1, NUCKS1, SLC35G1, PRAP1, OPHN1, MSANTD3, ZMAT3, CAPN15, SCLY, LRRC40, KIF1B, POLR2C, ALDH3A2, RNASEH1, KIF15, SSX2IP, PHETA2, TRMT2A, AIMP2, PXYLP1, NPPC, C2CD2, PPP2R5C, ZNF618, INKA2, RBM4B, NT5C2, A4GALT, SH3BP5, HYOU1, MTHFD1, DCPS, PFDN2, PDHX, FBXL19, SVOP, C1QTNF2, LPGAT1, NUP37, AHSA1, PHF8, EMC1, UBR1, NCAPH2, MTMR14, GPATCH11, KMT5A, ZNF814, TMBIM1, WDR82, PFN1, COTL1, FAM221B, PKMYT1, NF2, CKAP2L, AHDC1, ECH1, CDCA7, TSEN34, ABI2, CDH1, GOSR1, SLC7A6, TPX2, PLAU, MYBBP1A, WDR36, ANKRD11, TCF7L2, VCPIP1, MYH14, ETS1, DNAJA1, GMNN, TRIP13, BLM, LAMB1, AAAS, CIAPIN1, LAMC1, MAP3K1, GDF11, POLE2, DACT2, KBTBD11, XPO7, MORC4, PRPF31, SELENON, DNAJA3, ALKBH4, CLSTN1, STX7, ADARB1, ALDH7A1, YWHAZ, CDC6, RPL7L1, SMCO4, CLIC4, TPI1, CDK12, YY1, PABPC1, ARHGAP33, CACFD1, NME4, DOK2, BAG6, YARS1, NT5C3B, SLC7A5, SFPQ, DNAJC9, FANCE, KLHL42, ENAH, NSD2, LMCD1, DYRK2, MARK2, PHB2, TACC3, DAZAP1, DNMT1, PAK2, MCL1, GJB2, HIF1AN, TECR, MEGF8, CYFIP1, NUP214, MCM6, SLC30A1, CDK1, MAP3K3, LETM1, ANKFY1, RB1CC1, KRT19, MYO1D, SH3BP4, PARP1, NMD3, SNX9, ACTN1, ACOT9, DONSON, INTS15, TENM4, NQO2, HNRNPL, PTPN9, C6orf47, COQ7, HM13, FAF1, SLC37A4, CNOT6, RACGAP1, CDC37, TMTC1, FOXC1, DUS1L, SULF2, DUT, CHST14, RAPGEF1, MCM3, RUSC1, EZH2, MRPL42, POLD1, SHCBP1, TWF1, TAF9B, MYBL1, TRIP12, NSUN2, TRIM28, MCRS1, NEIL2, UBFD1, RPL22, HSP90AB1, SNRNP200, CTDP1, BMAL2, SF3B2, SYNE2, SLC38A2, GDI2, QTRT2, SLC25A33, PLIN3, PIP4K2A, ACTG1, CRAMP1, TMC8, PSIP1, ARMC1, FUNDC2, ANAPC1, PFKP, TEAD2, RMI1, IPO4, PTPRG, TEDC2, PSRC1, CTDSPL2, TYMS, RPL23A, FANCM, ELOA, COPA, GXYLT1, RPL27A, SFXN2, ANP32B, FBXL18, CHD4, LCOR, MCM7, PELP1, DHX37, PGM3, SEMA4C, ESR1, NCOA2, BAZ2A, PTRH2, INTS5, HEATR6, CLPB, SPRING1, SLC35D2, SLC25A15, HACE1, FASN, CDK9

Column: Table_8.xlsx-hsa-miR-193b-3p-71_Autism_risk_genes
Caption: (Supplementary Materials 7–9), and miR-92a-3p has the most target ASD risk genes (Table 1, **Supplementary Material 8**)  Click here for additional data file
Genes (71): TRIP12, ATP1A1, EPPK1, SPEN, SLC7A5, BTRC, TET3, MYLK, CDK8, RASSF5, CIC, UBR1, NFIA, HUWE1, NCAPH2, ACTN4, UBR7, AHDC1, KAT6A, MYO5A, YY1, ASPM, CCT4, SPTBN1, XPO1, ARHGAP33, TSC1, OPHN1, NSD2, ANKRD11, LAMB1, RB1CC1, AGO1, PTEN, PHF8, ESR1, CBS, CYFIP1, HCFC1, SSRP1, MTR, SMC3, DNMT3A, MYH9, IRF2BPL, GLO1, KIT, PTK7, EP300, XRCC6, MIB1, ASH1L, RBM8A, CEP41, TCF7L2, PHRF1, MCM6, NF1, MCM4, TRRAP, HERC2, CNOT1, DHX30, MSANTD2, PAK2, PRKCA, PTPN11, ADARB1, BICRA, GIGYF1, DCTN5

Column: Table_8.xlsx-hsa-miR-195-5p-640_Validated_target_genes_of_hsa-miR-195-5p_in_miRTarbase
Caption: (Supplementary Materials 7–9), and miR-92a-3p has the most target ASD risk genes (Table 1, **Supplementary Material 8**)  Click here for additional data file
Genes (636): FURIN, PIK3R1, BSG, PNISR, GLP2R, SCAMP4, CCDC83, TOB2, VPS33B, EDC3, SESTD1, RUNX2, ETFRF1, RAB23, PEDS1, FLCN, ZNRF3, GSG1, CD180, TLK1, YAP1, TAF13, SLC2A3, CASKIN1, PURA, MIGA1, AVL9, LANCL1, SLC25A22, H2BC21, BTN3A3, SKI, SOWAHC, RCOR1, KANK1, SRSF1, TMEM100, WDR13, TMEM138, U2SURP, SALL1, CLSPN, TNRC6B, ZMAT3, NR6A1, ELN, RAD23B, UBE2H, PPIP5K2, ARIH1, CPEB2, CDK1, GALNT1, ILRUN, ZNF367, CPEB3, CASK, HSPA4L, MAP4K2, AMER1, RPL14, CCNT2, CDKN1A, EPM2AIP1, SLC9A1, NUFIP2, PPIL1, XTBD1, UGT2B4, AP5Z1, KLHL15, CRIM1, TMEM135, GSK3B, CARD10, ZNF585B, BHLHE40, SMURF1, BAG4, MECP2, NCOR2, ARHGAP32, BLTP2, RECK, USP53, MBD1, BCL2L11, TM9SF2, SNRPB2, PPP1R11, ASCC1, AGO4, MTHFR, ITGA2, POLR2E, GOSR1, NAA25, CREG1, GRB2, HAUS3, WIPI2, PPP6R3, POLE4, MLXIP, HOXC8, NAPG, CA8, ACVR2A, ZNRF1, SLC7A5, SMDT1, RUSF1, ASH1L, CYLD, PDE4D, STXBP3, PIM1, AGO2, HCFC2, TMC6, ATG14, EFNB2, ACTR2, CALU, COP1, DPP8, CDCA4, RPS5, EIF1AX, ELK4, SCAMP5, UBE2Q1, LRRFIP2, GPR27, RNPS1, TPM2, PAG1, TASP1, CEP55, PRICKLE2, C1orf21, PLAG1, PPP6C, EXT1, ATP13A3, KPNA3, PHKA1, LRPPRC, RAP2C, RPS6KB1, PRKCD, POM121C, EN2, MED11, C1orf226, PLPBP, CHIC1, FGFR4, SNX16, TAOK1, SUPT16H, STRADB, ZNF460, CBFA2T3, PAGR1, KRT33B, IFT74, RBBP6, SPRED1, MYO5A, HDGF, PLEKHA1, HSPA1B, TMEM161B, DLGAP3, ABL2, MOB4, MBD4, ABHD2, CDADC1, ACTR3B, RACGAP1, BCL2L2, CYP26B1, RNF138, APP, RAMAC, AGER, PDCD1, ZFP28, SLC39A9, RNH1, CD274, SLC25A12, RPL10, JARID2, CSDE1, OCRL, GNG12, BTG2, ZFHX4, SPTBN1, YWHAQ, TLL1, FAM229B, SLCO3A1, HNRNPA1, MAFK, NNT, TBC1D20, LRIG2, GNB1, MSL1, SERBP1, GRAMD2B, UBE3C, CDS2, SSU72, NR2C2, TBC1D14, TMEM109, GGA3, CCDC88C, KIF3B, TET3, RAB3IP, SLC35E2B, PRKAR2A, CLIP4, SLC25A29, TMEM245, RHOV, GABARAP, GNAT1, RELT, PHYHIP, ZBTB16, VPS4A, RNF168, PTPRJ, TM7SF3, COPB1, RPRD2, ATG9A, ASXL1, RTN4, NOL4L, CCL4, ANKMY1, ADRA2B, DOCK11, HNRNPDL, CHMP4B, RNF41, RNF38, E2F3, DENND6A, HEYL, EPCIP, E2F7, HOXA3, CRK, GPR180, CLU, MRPL40, NOTCH2, TRMT9B, PLPP3, MTFR1L, CPSF7, TRIP10, ADORA3, ZNF91, RAF1, SNTB2, CTDSPL, POLDIP3, FYRD1, C11orf24, SNCG, RS1, CARM1, GPATCH8, CCND1, KATNAL1, SYPL1, ITPR1, VCL, WNT7A, DYNLL2, AMOT, UBE2V1, BIRC5, PTPRD, PIP4P1, SMAD7, TGFBR3, TMEM69, RAB15, YIPF6, TBPL1, USP48, ZNF691, PRDM4, ZBTB10, UBR3, CDC25A, RPRD1B, PPP2R5C, TFB1M, DCAF17, SRPK1, PDIK1L, CDC42, NKD1, HAPSTR1, TIMM13, TARBP2, OGT, FLOT2, SLC29A1, TPM3, PAFAH1B1, CAMSAP1, KPNA1, PRRC2C, CDK8, ODF2L, NOLC1, SH3BP4, CUL2, USP42, TRAM1, CANX, STK38, ARCN1, MAP2K3, RUBCN, RARB, KIF23, KIF5B, TKTL1, RET, TECPR2, XKR7, DCTN5, PAFAH1B2, PHC3, PABIR2, GABARAPL1, VEGFA, FBXL18, MINK1, YRDC, GANAB, PEX13, DYRK3, VOPP1, CCNE1, ARL2, ZNF622, TSC22D2, ATP5MC3, PDIA6, LRIF1, CHMP3, CCNT1, SEC61A1, CGNL1, CMTM4, AMOTL1, ZNF267, HSPE1-MOB4, SPTLC1, AKAP11, GABPA, ZNF704, ZNF280C, ATXN7L3B, ANAPC13, PHACTR2, CBX4, TUBB, PISD, BTRC, PRKAA1, ALOX12, KRT7, RAB40B, SIDT2, NUCKS1, CUL3, MAPKAPK2, MKX, SMAD3, TCF3, SEC24A, HOXA10, RASGEF1B, HIGD1A, UBN2, INSR, ZNF620, RNMT, DDX3Y, SZRD1, SETD1B, CCND3, KLHL40, ACOX1, TLE4, MTMR4, PHLPP2, CAMKV, FKBP1A, REL, AHNAK2, RASSF5, L2HGDH, ENTPD7, DNAJC10, IPPK, MTMR3, WEE1, FBXL20, AXIN2, ZNF391, LITAF, RASEF, GPRC5A, HMGA1, RBPJ, AFF4, CD2AP, ATAD5, PSAT1, LURAP1L, PNRC2, DMPK, KMT2D, TPI1, CAB39, PEX12, AURKAIP1, SOCS5, BCL2, CAPZA2, ARHGDIA, RALGAPB, ORC4, FRYL, ARHGAP12, CAND1, PNPLA6, RAPH1, MATCAP2, PNPO, PRSS21, ZBTB33, TADA2B, IRF4, CREBRF, NFIC, POU2AF1, CLEC2D, DMRT2, ETNK1, IRAK1BP1, MIB1, ANKRD36, ENTPD6, B3GNT2, PPM1A, HNRNPA1L2, FCF1, BCL2L12, LAMP2, CHUK, RNF149, ZCCHC3, PSMB5, USP3, CACUL1, CDC37L1, GATAD2A, CPNE1, MAP3K7, DICER1, CDC27, VAV2, SYNRG, SLC9A6, CBX2, EFTUD2, PGD, ALDH3B1, CRKL, RASSF2, CDK17, DNAJC9, CREBL2, CNKSR3, B4GALT1, CDC42SE2, EIF2B2, ANKRD13B, VPS26C, DNAJA1, TXNIP, PAK2, LUZP1, CHEK1, IVNS1ABP, VSIR, RAB11FIP2, REXO1, SIRT4, CLUH, WNK3, FZD9, CHAC1, OSBPL3, ZNF284, CDK4, BSPRY, LSM11, SIK1, AP2B1, C2orf42, STX17, PDCD4, KLC2, FASN, CCDC80, PLRG1, PSKH1, PRMT2IP, NEGR1, SUN1, TBCCD1, RPS6KA3, BAZ2A, ZBTB34, GNAL, TUFT1, TUBB2A, DIAPH1, CBX6, KDR, PANK1, FGF2, HYOU1, TM4SF1, RCAN3, UBE4A, HSPA8, BCL7A, MCFD2, AKT3, SELENOI, ZNRF2, MYB, LRRC57, RIF1, N4BP1, HMBOX1, LAMC1, SH3BGRL2, CSNK1E, CYB561A3, CCND2, USP31, DECR1, UBE2Q2, SSRP1, PI4K2B, SBNO1, SHOC2, OTUB1, ZNF449, ASGR2, HNRNPA2B1, SRPRA, YWHAH, TAB3, PLEKHB2, TRAK1, SRPRB, PCMT1, PPIG, AP3M1, ENTPD1, CDV3, TRIM35, OSCAR, JAK2, USP15, ZBTB5, PHF19, IER2, CCNE2, FZD6, MSANTD4, AKR1B10, SNX11, KIF21A, RPL36, NCKAP1, EZH1, DMTF1, AGO1, RFK, ARMC12, ZNF275, NUP50, RUNX1T1, TNFSF9, JPT2, THRAP3, KLHDC10, MLLT6, CDK6, FOXK1, ZDHHC16, SREK1, ABCB7, RIMS3, PEDS1-UBE2V1, LUC7L3, TFAP2A, YTHDC1, BZW1, DDX3X, TBL1XR1, TTLL5, ABCC6
